Paper: PMC13511061
Gene lists read by software from the paper's tables and supplementary files (Rummagene). Names were converted to human gene symbols, whatever the organism studied; row order is not kept.

Column: v1.xml-Table_2-Gene_Symbol
Genes (10): GC, FGG, FGA, NDUFA12, A2M, AHSG, APOA1, PRPF40B, HRG, FGB
